Source: Rummagene, which extracts columns of genes from supplementary tables. Genes are given as human symbols even where the study used another organism, and not in the table's order.

Genes (16): ATP6V1G3, MLKL, GPX4, AQP1, AQP2, CHMP2A, CHMP2B, ATP1A1, GAPDH, PTPRC, VPS4B, GSDMD, ANXA2, CHMP4B, SLC12A1, CHMP3
Column: 12951_2026_4812_MOESM9_ESM.pdf-0-Target

Paper: PMC13663216
